Gene lists read by software from the paper's tables and supplementary files (Rummagene). Names were converted to human gene symbols, whatever the organism studied; row order is not kept.

Genes (24): ANLN ARHGAP11A CCNB1 CCNB2 CDC25C CDC6 DEPDC1 DEPDC1B ECT2 KIF23 KPNA2 LDHA MAD2L1 NCAPG NEIL3 NUSAP1 PAICS PCLAF PLEK2 PLK1 PRR11 RRM2 TYMS UHRF1
Column: CAM4-12-9005.nxml--Gene
Caption: relevance in LUAD by performing GSEA with RNA‐seq data of the TCGA‐LUAD cohort and **1**  Coefficients of genes in the risk signatureANLNARHGAP11ACCNB1CCNB2CDC25CCDC6DEPDC1DEPDC1BECT2KIF23KPNA2LDHALINC01537MAD2L1NCAPGNEIL3NUSAP1PAICSPCLAFPLEK2PLK1PRR11RRM2TYMSUHRF1

Paper: PMC10134358
